Paper: PMC10827271 (part 1 of 3)
Gene lists read by software from the paper's tables and supplementary files (Rummagene). Names were converted to human gene symbols, whatever the organism studied; row order is not kept.

Column: media-3.xlsx-Table_S5_ChIP-seq_HEK293T-Unnamed_10
Genes (192): ABLIM1, ACAD10, ADAMTS1, AGBL5, AKT1S1, ALG10, ALG10B, ANKRD30BL, ATG4B, AUTS2, BCAR3, BSCL2, BTF3L4, C1D, CCDC124, CCDC174, CCT8L2, CDC27, CDC42BPA, CDK5RAP2, CDKN2C, CENPC, CFAP20DC, CHIC1, CNNM2, CRADD, CTNNA3, CWH43, CXXC1, DAGLA, DAXX, DCC, DDX17, DEFB115, DGCR6, DHX32, DHX37, DICER1, DLX3, DOP1B, DPP9, DYNC2I2, EEF2K, EFNA5, EMB, EPHA3, ERC1, FAM89A, FARSA, FBXO28, FIZ1, FOXD4L5, FZD3, GALNT2, GPR137, H4C8, HCFC1, HCN1, HEPACAM2, HNRNPA2B1, HSF2, HSF2BP, IMP4, INTS9, IPO11, JUN, KHDRBS2, KRTAP11-1, LCOR, LEMD2, LRP3, LRRC41, LYRM1, MAMDC2, MAP10, MAP1LC3B, MB, MDM4, METTL26, METTL3, MORF4L1, MRPS23, MTMR8, MTRR, MYO1D, NAA11, NAPEPLD, NELFA, NOP53, NR3C1, OR11H12, OR4A5, OR4C46, PDE4DIP, PKIB, PLPP3, POGLUT1, POLR3E, POTEA, PPARD, PREPL, PRIM2, PRKCSH, PRR14, PRXL2A, PSEN2, PSMB5, PTBP1, PTMA, PUS7L, RAB7A, RACK1, RHOU, ROCK1, RPL13A, RUMY4, SCAND3, SCYL3, SEC22B, SELENOV, SENP5, SERTM1, SHLD1, SLC22A23, SLMAP, SLX4IP, SNX16, SOX4, SPACA5, SPEN, SPIN4, SPRY3, SPRY4, SRBD1, ST7, STRBP, STRIP1, SZRD1, TARS3, TBCE, TBX18, TCP11L1, TM9SF4, TNFSF11, TOMM40L, TOR1A, TPGS1, TPTE, TRIM27, TRIM48, TRIM49B, TRIM7, TRIO, TXNDC15, UFD1, UQCRFS1, URI1, USP31, VPS35L, WDR74, XPO6, ZBTB18, ZFP30, ZFP37, ZNF157, ZNF175, ZNF184, ZNF223, ZNF226, ZNF227, ZNF230, ZNF234, ZNF260, ZNF284, ZNF287, ZNF300, ZNF350, ZNF484, ZNF536, ZNF577, ZNF585A, ZNF585B, ZNF613, ZNF614, ZNF615, ZNF649, ZNF716, ZNF793, ZNF81, ZNF92, ZP4, ZXDA

Column: media-3.xlsx-Table_S6_ChIP-seq_Mm_ES-Unnamed_10
Genes (816): AAK1, AARS2, ABCB8, ABHD8, ACTG1, ADAM17, ADGRB2, ADGRL1, ADNP, ADNP2, ADRB3, AFF1, AGO1, AGRN, AGTRAP, AIP, AJUBA, ALDH1L2, ALG12, ALG3, ALG8, ALOXE3, AMDHD2, AMOTL2, AMT, ANGPTL6, AP1G1, AP2B1, AP2M1, APEH, ARF1, ARID5B, ARK2C, ARNT, ARV1, ASPRV1, ASXL1, ATF4, ATF7IP, ATP13A1, ATP5MC2, ATP6V1B2, ATXN10, ATXN2L, ATXN7L2, BABAM1, BAHD1, BBC3, BCAR3, BCL7B, BICD2, BLCAP, BRD2, BRF2, BSCL2, BTBD9, BTG2, BTRC, C11orf58, C11orf98, C16orf86, C17orf75, C2CD2L, C2CD3, C7orf25, CABP7, CALCOCO1, CALM1, CALR, CALR3, CAMK2N1, CAMKMT, CAMTA1, CAPN15, CASC3, CBX5, CBX7, CCDC117, CCDC163, CCDC167, CCDC191, CCDC59, CCDC8, CCND1, CCNK, CDC26, CDCA5, CDH1, CDK12, CDK5, CDK5RAP2, CDK6, CDKN1C, CDKN2AIP, CDX1, CECR2, CELSR3, CENPT, CEP97, CFDP1, CFL1, CHCT1, CHERP, CIC, CILP2, CIPC, CLCN3, CLCN6, CLDN23, CLEC11A, CLHC1, CLTC, CNNM2, CNOT1, CNOT10, CNOT4, CNPY1, CNR1, CNTNAP1, COPA, COPS3, COX5A, CPEB4, CPSF1, CREBL2, CRKL, CRLF1, CRTC1, CRTC2, CRYGS, CSDE1, CSNK1G2, CSRNP1, CSTF1, CTDNEP1, CTDSP1, CTDSP2, CTNNA3, CTU1, CUL9, CXXC1, CYB561D2, DAAM1, DAB1, DARS2, DDB1, DDIT4, DDIT4L, DDX17, DDX23, DEDD, DEPTOR, DFFB, DGAT1, DHX32, DIPK1B, DLG4, DLGAP3, DNMT3B, DOK5, DOLK, DPAGT1, DPF1, DRG2, DTX1, DUS2, DYNC2I2, DYRK1B, EBF3, EBNA1BP2, EDEM3, EEF2, EGR1, EGR3, EHMT2, EIF1, EIF2B4, EIF2S2, EIF4A1, EIF4B, EIF4G2, EIF5A, ELF1, ELF2, ELOVL6, ELP6, EMC6, EMG1, ENTREP3, EPC1, ERAL1, ERCC1, ERH, ERP44, ESRP1, ESRP2, ESRRB, EWSR1, EXOSC6, EXOSC7, FAM120B, FAM193B, FAM53C, FARSA, FASN, FASTK, FAT1, FAU, FBLIM1, FBN3, FBXL18, FEM1B, FGF4, FGFR1, FHL3, FIS1, FN1, FNTB, FOS, FOXD4L3, FOXF1, FOXH1, FOXRED1, FREM2, FSCN1, FSCN2, FTL, FTSJ3, FUT9, FZD7, G3BP2, GABPB2, GAD1, GALK2, GAN, GAPDH, GARIN5A, GART, GATA6, GDF11, GET3, GLIPR2, GMPR2, GNAI2, GPBP1, GPR137, GPR37L1, GRAMD2A, GRK7, GSE1, GSPT1, GTPBP2, GUCA2A, H1-1, H1-2, H1-5, H2AX, H2BC18, H3-3B, H4C1, H4C12, H4C14, HAGH, HAPLN4, HAS3, HAUS2, HBP1, HCFC1, HDGF, HDLBP, HES1, HES5, HEXIM1, HLA-A, HLA-DMA, HMGA1, HMGXB4, HNRNPA2B1, HNRNPC, HNRNPF, HNRNPH1, HNRNPU, HNRNPUL1, HOMER3, HOOK2, HOXD11, HPCA, HPN, HPS5, HSF4, HSP90AA1, HSPA8, HSPBP1, HTRA2, HUNK, IER2, IFFO2, IFRD1, IFRD2, IFT38, IGDCC3, IGF2BP1, IL17RD, INAVA, INO80, INSL3, INTS9, IPPK, IRS2, IRX3, IRX5, ISL2, ISLR2, ISY1-RAB43, ISYNA1, JADE1, JADE2, JOSD2, JUND, JUP, KAT6A, KAT6B, KAT7, KCNC3, KCNJ9, KDM3A, KDM5B, KDR, KHDC4, KIF13A, KIF20A, KIFC3, KLF10, KLF12, KLF9, KLHDC3, KLHL20, KLLN, KMT2B, KMT2D, KNSTRN, KRABD2, LAMP1, LAMTOR2, LARS1, LCORL, LDB1, LEFTY2, LETM2, LHX5, LIN28A, LMNA, LMX1B, LRCH4, LRRC3C, LRRC41, LTA4H, LTBP4, LUC7L, LYL1, MACF1, MAN2C1, MANF, MAP1S, MAP2K5, MAP2K7, MAP3K10, MARCHF8, MAT2A, MAX, MAZ, MCF2L, MCL1, MDC1, MDH1, MDK, MEA1, MED25, METTL23, MFF, MGRN1, MID1, MIGA1, MLLT6, MMP25, MNT, MPC2, MPZL3, MRPL1, MRPL42, MRPL44, MRPL50, MRPL52, MRPL57, MRPS18B, MRPS2, MSI1, MT3, MTF2, MTFP1, MYH10, MYL6, MYMX, MYO10, MYO18A, MYORG, MZF1, N4BP2L2, NACA, NAGK, NAPEPLD, NAV1, NBR1, NCDN, NCOR2, NDOR1, NDRG3, NDUFA7, NFE2L1, NFIX, NFKBIL1, NHSL3, NID2, NKIRAS1, NOB1, NOLC1, NOSIP, NOTCH2, NPM1, NR3C1, NRL, NSFL1C, NT5C2, NT5DC2, NUDCD1, NUDT21, NUFIP2, NUTF2, ONECUT3, OPRD1, OTUB1, OTX1, OXSR1, PA2G4, PACC1, PAFAH1B1, PAFAH2, PAGR1, PALM2AKAP2, PARK7, PARP2, PCBP4, PCDHGC4, PCNT, PDGFA, PDIA5, PEMT, PET100, PFDN6, PFKM, PHC2, PHF13, PHF23, PHF8, PIAS1, PIERCE2, PIGU, PIM1, PIPOX, PISD, PITX1, PLA2G6, PLEC, PLEKHA2, PLK3, PLPBP, PLXDC1, PNISR, PNPLA6, PNRC1, PNRC2, POLG, POLG2, POLR1F, POLR2A, POLRMT, POMC, POU4F2, POU5F1, PPP1R12B, PPP1R15A, PPP1R21, PPP1R7, PPP2CA, PPP4R3A, PPP6C, PPRC1, PRCC, PRDM11, PRDX1, PREX1, PRKACA, PRKCSH, PRMT7, PRPSAP1, PRRT4, PSMB2, PSMB5, PTBP1, PTCH1, PTGER1, PTK7, PTMA, PTP4A2, PTPN14, PTPRF, PTPRN2, PTRH1, QRICH1, RAB11A, RAB1A, RAB28, RACGAP1, RAD23A, RAI1, RALBP1, RAMAC, RANGAP1, RARA, RARG, RASA4B, RASGRP2, RAVER1, RAX, RBM39, RBM47, RBM5, RBX1, RCOR2, REXO2, RFX1, RMND1, RNF44, ROR2, RPGRIP1L, RPL10A, RPL11, RPL12, RPL14, RPL22, RPL23A, RPL27, RPL28, RPL3, RPL35A, RPL4, RPL6, RPL8, RPS12, RPS19, RPS24, RPS27, RPS3, RPS6, RPS7, RPTOR, RRAGD, RRP15, RRS1, RUBCN, RXRB, SALL1, SAMM50, SARS1, SART3, SCAF1, SCD, SCN5A, SCRIB, SDCCAG8, SEC23B, SEMA5B, SERBP1, SERTAD4, SETDB1, SEZ6, SF1, SF3A3, SF3B2, SF3B3, SFI1, SFXN2, SGF29, SH3PXD2A, SHANK3, SHB, SHF, SHOC2, SIPA1L3, SIRT2, SIX2, SKIC8, SKOR1, SLC13A2, SLC15A1, SLC22A31, SLC25A3, SLC25A4, SLC25A44, SLC2A3, SLC38A7, SLC39A3, SLC68A1, SLIRP, SLX4IP, SMAD4, SMIM12, SMPD3, SNAI1, SNAPC3, SNTB2, SNX5, SOX1, SOX12, SOX13, SOX21, SP1, SP140, SP4, SP6, SP7, SPACA6, SPAG7, SPG11, SPHK2, SPIN2B, SPRED1, SPRED3, SPRY2, SRC, SRCAP, SREK1, SREK1IP1, SRSF2, SRSF3, SRSF7, SSBP3, SSBP4, ST3GAL2, STARD10, STC2, STX10, SULF1, SUMF1, SURF1, SWT1, SYT3, SZRD1, TACC2, TACO1, TATDN3, TBC1D16, TBC1D9, TBCA, TBCE, TBKBP1, TBX20, TCF25, TCF7L1, TEAD1, TEAD2, TELO2, TFAP2A, TGIF1, THOC1, TIAL1, TIMM21, TINF2, TM9SF4, TMED10, TMED9, TMEM101, TMEM131, TMEM132B, TMEM170A, TMEM200B, TMEM209, TMEM39A, TMEM94, TMTC3, TNRC6A, TNS1, TOB1, TOE1, TOMM40L, TOP3A, TOP3B, TOR1AIP1, TRAF4, TRAF7, TRAK1, TRAK2, TRAP1, TRIM3, TRIM41, TRIM71, TRIM8, TRIP4, TRIR, TRMO, TRMT2A, TRPT1, TSC1, TSNAXIP1, TSR1, TTC17, TUBA1A, TUBB, TUBGCP6, TXNDC15, TXNL4B, TYW3, TYW5, TZMP1, UBA2, UBALD2, UBAP2, UBC, UBE2G1, UBE2L3, UBE2N, UBE2V1, UBN2, UBXN2A, UBXN8, UFC1, UNC13A, UNCX, UPF1, UQCC4, URI1, URM1, USB1, USP10, USP21, USP48, USP5, VCPIP1, VMA22, VPS37D, VPS51, VRTN, WBP2, WDR25, WDR33, WDR43, WDR59, WDR6, WDR7, WDR75, WDTC1, WIPF2, WIZ, WNK1, WNT7B, XKR6, XRRA1, YIPF2, YTHDF3, YWHAE, YWHAG, YY1, ZBED5, ZBED6, ZBTB17, ZBTB26, ZBTB37, ZBTB7B, ZBTB8B, ZC3H18, ZC3H4, ZC3H6, ZC3HC1, ZCCHC3, ZCCHC8, ZCWPW1, ZFAT, ZFHX3, ZFP30, ZFP37, ZFX, ZFYVE1, ZIC4, ZMAT4, ZNF205, ZNF219, ZNF316, ZNF423, ZNF444, ZNF449, ZNF467, ZNF48, ZNF493, ZNF518A, ZNF524, ZNF532, ZNF629, ZNF638, ZNF646, ZNF668, ZNF703, ZNF704, ZNF710, ZNF740, ZNF777, ZNF787

Column: media-3.xlsx-Table_S7_DEGs_vs_ChIP-seq-Unnamed_3
Genes (8): CTNNA3, DYNC2I2, GPR137, HNRNPA2B1, LRRC41, NAPEPLD, NR3C1, TOMM40L

Column: media-3.xlsx-Table_S7_DEGs_vs_ChIP-seq-Unnamed_4
Genes (10): CDC27, EFNA5, LYRM1, MAP1LC3B, PRR14, SCYL3, SLC22A23, ST7, USP31, ZNF175

Column: media-3.xlsx-Table_S7_DEGs_vs_ChIP-seq-Unnamed_5
Genes (17): BCAR3, BSCL2, CXXC1, DHX32, FARSA, HCFC1, INTS9, PRKCSH, PSMB5, PTBP1, PTMA, SLX4IP, TBCE, TM9SF4, TXNDC15, URI1, ZFP30

Column: media-3.xlsx-Table_S7_DEGs_vs_ChIP-seq-Unnamed_6
Genes (22): ABLIM1, C1D, CCDC124, CDC42BPA, DPP9, EPHA3, ERC1, HSF2BP, LEMD2, LRP3, MYO1D, NELFA, PDE4DIP, PREPL, SERTM1, SHLD1, SLMAP, SPRY4, SRBD1, TOR1A, TPGS1, ZNF536

Column: media-3.xlsx-Table_S7_DEGs_vs_ChIP-seq-Unnamed_7
Genes (25): ADAMTS1, CRADD, DAGLA, DAXX, DLX3, EMB, FZD3, HSF2, IPO11, JUN, METTL3, MTRR, PLPP3, PRIM2, RACK1, RPL13A, SOX4, STRBP, STRIP1, TRIM27, VPS35L, WDR74, ZNF300, ZNF577, ZNF649

Column: media-3.xlsx-Table_S7_DEGs_vs_ChIP-seq-Unnamed_8
Genes (76): AGO1, AGTRAP, AMDHD2, ARNT, ARV1, ATXN2L, BTG2, C2CD2L, CAMK2N1, CNOT10, CSRNP1, EDEM3, EIF4B, ELP6, ESRP2, EXOSC7, FBLIM1, FHL3, FN1, FNTB, FSCN1, FZD7, GAN, GPBP1, GSE1, HAGH, HNRNPC, HNRNPU, HSPA8, IFFO2, IRX5, ISL2, JUP, KIF20A, KIFC3, LDB1, LMNA, LTA4H, MDK, MGRN1, MYH10, MYO18A, NAV1, NFE2L1, NOTCH2, OTUB1, PIPOX, PNISR, PREX1, PRKACA, RBM47, RBM5, RPL14, RPS7, RRS1, SETDB1, SNAI1, SOX13, SP1, SRCAP, SRSF7, ST3GAL2, TBC1D16, THOC1, TRAF4, TUBB, UBC, VPS37D, WBP2, ZBED5, ZBTB17, ZNF205, ZNF423, ZNF638, ZNF646, ZNF710

Column: media-3.xlsx-Table_S7_DEGs_vs_ChIP-seq-Unnamed_9
Genes (105): ACAD10, AGBL5, AKT1S1, ALG10, ALG10B, ANKRD30BL, ATG4B, AUTS2, BTF3L4, CCDC174, CCT8L2, CDKN2C, CENPC, CFAP20DC, CHIC1, CWH43, DCC, DEFB115, DGCR6, DHX37, DICER1, DOP1B, EEF2K, FAM89A, FBXO28, FIZ1, FOXD4L5, GALNT2, H4C8, HCN1, HEPACAM2, IMP4, KHDRBS2, KRTAP11-1, LCOR, MAMDC2, MAP10, MB, MDM4, METTL26, MORF4L1, MRPS23, MTMR8, NAA11, NOP53, OR11H12, OR4A5, OR4C46, PKIB, POGLUT1, POLR3E, POTEA, PPARD, PRXL2A, PSEN2, PUS7L, RAB7A, RHOU, ROCK1, RUMY4, SCAND3, SEC22B, SELENOV, SENP5, SNX16, SPACA5, SPEN, SPIN4, SPRY3, TARS3, TBX18, TCP11L1, TNFSF11, TPTE, TRIM48, TRIM49B, TRIM7, TRIO, UFD1, UQCRFS1, XPO6, ZBTB18, ZNF157, ZNF184, ZNF223, ZNF226, ZNF227, ZNF230, ZNF234, ZNF260, ZNF284, ZNF287, ZNF350, ZNF484, ZNF585A, ZNF585B, ZNF613, ZNF614, ZNF615, ZNF716, ZNF793, ZNF81, ZNF92, ZP4, ZXDA

Column: media-3.xlsx-Table_S7_DEGs_vs_ChIP-seq-Unnamed_10
Genes (134): AAK1, ACTG1, ADAM17, ALG12, AP2B1, ATF7IP, ATP13A1, BBC3, BLCAP, CDCA5, CECR2, CFL1, CHERP, CLCN3, CLTC, CNOT4, CSNK1G2, DIPK1B, DUS2, EEF2, EGR1, EGR3, EIF2S2, ELF2, FASN, FAU, FGFR1, FOS, FOXF1, FOXRED1, GAD1, GET3, GSPT1, H1-2, H2AX, HDLBP, HOXD11, IER2, IFT38, IL17RD, IPPK, IRS2, IRX3, ISYNA1, JADE1, JUND, KDM5B, KMT2D, LAMP1, LARS1, MAP1S, MAP2K7, MAP3K10, MAT2A, MAZ, MDH1, MLLT6, MMP25, MRPL57, MRPS18B, MRPS2, MSI1, MYL6, NAGK, NCOR2, NFKBIL1, NT5DC2, NUTF2, OPRD1, OXSR1, PAGR1, PDIA5, PEMT, PFKM, PHF8, PIAS1, PISD, PITX1, PLK3, PNPLA6, POLR1F, POLRMT, PPP1R12B, PPP1R15A, PTK7, RAB1A, RAI1, RANGAP1, RARA, RARG, RAVER1, RNF44, SCRIB, SERTAD4, SF3B2, SGF29, SHANK3, SLC38A7, SLC39A3, SNTB2, SP4, SPRED3, SPRY2, SRC, SURF1, SWT1, TATDN3, TBKBP1, TEAD1, TELO2, TMED9, TMEM131, TMEM170A, TMEM209, TMTC3, TOP3B, TOR1AIP1, TRAK1, TRAK2, TRIM8, TRMT2A, TRPT1, UBALD2, UBXN2A, UPF1, UQCC4, VPS51, WDR33, WDR75, WIZ, ZC3H18, ZC3HC1, ZCWPW1, ZNF668

Column: media-3.xlsx-Table_S7_DEGs_vs_ChIP-seq-Unnamed_11
Genes (148): AARS2, AGRN, ALDH1L2, AP1G1, APEH, ATXN10, BTBD9, C2CD3, CAMTA1, CCDC117, CCNK, CDC26, CDK12, CILP2, CIPC, CNTNAP1, COPS3, CPEB4, CSDE1, DAAM1, DAB1, DDB1, DDIT4, DLG4, DTX1, DYRK1B, EBNA1BP2, EHMT2, EIF1, ELOVL6, ERAL1, ERH, ERP44, EWSR1, FAM120B, GABPB2, GART, GDF11, GMPR2, H3-3B, HAUS2, HES5, HEXIM1, HLA-DMA, HNRNPF, HSP90AA1, HUNK, INAVA, KCNC3, KDR, KLHDC3, KRABD2, LETM2, LRCH4, MCL1, MRPL50, N4BP2L2, NACA, NOLC1, NPM1, NUDCD1, PA2G4, PAFAH2, PARP2, PCBP4, PDGFA, PFDN6, PHC2, PHF13, PLA2G6, PLEC, PLPBP, POLG, PPP2CA, PPP4R3A, PPP6C, PRPSAP1, PRRT4, PTCH1, PTPRN2, RAB11A, RAMAC, RASGRP2, RBM39, RCOR2, RMND1, RPL10A, RPL12, RPL23A, RPL27, RPL3, RPL6, RPL8, RPS12, RPS24, RPS27, RPS3, RPS6, RPTOR, RXRB, SCD, SERBP1, SEZ6, SF3A3, SHF, SLC25A3, SLIRP, SNAPC3, SNX5, SP6, SREK1, SRSF3, STARD10, STC2, SYT3, TACC2, TBCA, TFAP2A, TINF2, TMED10, TMEM132B, TMEM94, TNRC6A, TNS1, TOB1, TOE1, TRIM3, TRMO, TSC1, TSR1, TXNL4B, UBA2, URM1, USB1, USP21, WDR25, WDTC1, YWHAE, YY1, ZBTB26, ZBTB7B, ZCCHC3, ZFHX3, ZMAT4, ZNF316, ZNF467, ZNF48, ZNF704

Column: media-3.xlsx-Table_S7_DEGs_vs_ChIP-seq-Unnamed_12
Genes (428): ABCB8, ABHD8, ADGRB2, ADGRL1, ADNP, ADNP2, ADRB3, AFF1, AIP, AJUBA, ALG3, ALG8, ALOXE3, AMOTL2, AMT, ANGPTL6, AP2M1, ARF1, ARID5B, ARK2C, ASPRV1, ASXL1, ATF4, ATP5MC2, ATP6V1B2, ATXN7L2, BABAM1, BAHD1, BCL7B, BICD2, BRD2, BRF2, BTRC, C11orf58, C11orf98, C16orf86, C17orf75, C7orf25, CABP7, CALCOCO1, CALM1, CALR, CALR3, CAMKMT, CAPN15, CASC3, CBX5, CBX7, CCDC163, CCDC167, CCDC191, CCDC59, CCDC8, CCND1, CDH1, CDK5, CDK6, CDKN1C, CDKN2AIP, CDX1, CELSR3, CENPT, CEP97, CFDP1, CHCT1, CIC, CLCN6, CLDN23, CLEC11A, CLHC1, CNOT1, CNPY1, CNR1, COPA, COX5A, CPSF1, CREBL2, CRKL, CRLF1, CRTC1, CRTC2, CRYGS, CSTF1, CTDNEP1, CTDSP1, CTDSP2, CTU1, CUL9, CYB561D2, DARS2, DDIT4L, DDX23, DEDD, DEPTOR, DFFB, DGAT1, DLGAP3, DNMT3B, DOK5, DOLK, DPAGT1, DPF1, DRG2, EBF3, EIF2B4, EIF4A1, EIF4G2, EIF5A, ELF1, EMC6, EMG1, ENTREP3, EPC1, ERCC1, ESRP1, ESRRB, EXOSC6, FAM193B, FAM53C, FASTK, FAT1, FBN3, FBXL18, FEM1B, FGF4, FIS1, FOXD4L3, FOXH1, FREM2, FSCN2, FTL, FTSJ3, FUT9, G3BP2, GALK2, GAPDH, GARIN5A, GATA6, GLIPR2, GNAI2, GPR37L1, GRAMD2A, GRK7, GTPBP2, GUCA2A, H1-1, H1-5, H2BC18, H4C1, H4C12, H4C14, HAPLN4, HAS3, HBP1, HDGF, HES1, HLA-A, HMGA1, HMGXB4, HNRNPH1, HNRNPUL1, HOMER3, HOOK2, HPCA, HPN, HPS5, HSF4, HSPBP1, HTRA2, IFRD1, IFRD2, IGDCC3, IGF2BP1, INO80, INSL3, ISLR2, ISY1-RAB43, JADE2, JOSD2, KAT6A, KAT6B, KAT7, KCNJ9, KDM3A, KHDC4, KIF13A, KLF10, KLF12, KLF9, KLHL20, KLLN, KMT2B, KNSTRN, LAMTOR2, LCORL, LEFTY2, LHX5, LIN28A, LMX1B, LRRC3C, LTBP4, LUC7L, LYL1, MACF1, MAN2C1, MANF, MAP2K5, MARCHF8, MAX, MCF2L, MDC1, MEA1, MED25, METTL23, MFF, MID1, MIGA1, MNT, MPC2, MPZL3, MRPL1, MRPL42, MRPL44, MRPL52, MT3, MTF2, MTFP1, MYMX, MYO10, MYORG, MZF1, NBR1, NCDN, NDOR1, NDRG3, NDUFA7, NFIX, NHSL3, NID2, NKIRAS1, NOB1, NOSIP, NRL, NSFL1C, NT5C2, NUDT21, NUFIP2, ONECUT3, OTX1, PACC1, PAFAH1B1, PALM2AKAP2, PARK7, PCDHGC4, PCNT, PET100, PHF23, PIERCE2, PIGU, PIM1, PLEKHA2, PLXDC1, PNRC1, PNRC2, POLG2, POLR2A, POMC, POU4F2, POU5F1, PPP1R21, PPP1R7, PPRC1, PRCC, PRDM11, PRDX1, PRMT7, PSMB2, PTGER1, PTP4A2, PTPN14, PTPRF, PTRH1, QRICH1, RAB28, RACGAP1, RAD23A, RALBP1, RASA4B, RAX, RBX1, REXO2, RFX1, ROR2, RPGRIP1L, RPL11, RPL22, RPL28, RPL35A, RPL4, RPS19, RRAGD, RRP15, RUBCN, SALL1, SAMM50, SARS1, SART3, SCAF1, SCN5A, SDCCAG8, SEC23B, SEMA5B, SF1, SF3B3, SFI1, SFXN2, SH3PXD2A, SHB, SHOC2, SIPA1L3, SIRT2, SIX2, SKIC8, SKOR1, SLC13A2, SLC15A1, SLC22A31, SLC25A4, SLC25A44, SLC2A3, SLC68A1, SMAD4, SMIM12, SMPD3, SOX1, SOX12, SOX21, SP140, SP7, SPACA6, SPAG7, SPG11, SPHK2, SPIN2B, SPRED1, SREK1IP1, SRSF2, SSBP3, SSBP4, STX10, SULF1, SUMF1, TACO1, TBC1D9, TBX20, TCF25, TCF7L1, TEAD2, TGIF1, TIAL1, TIMM21, TMEM101, TMEM200B, TMEM39A, TOP3A, TRAF7, TRAP1, TRIM41, TRIM71, TRIP4, TRIR, TSNAXIP1, TTC17, TUBA1A, TUBGCP6, TYW3, TYW5, TZMP1, UBAP2, UBE2G1, UBE2L3, UBE2N, UBE2V1, UBN2, UBXN8, UFC1, UNC13A, UNCX, USP10, USP48, USP5, VCPIP1, VMA22, VRTN, WDR43, WDR59, WDR6, WDR7, WIPF2, WNK1, WNT7B, XKR6, XRRA1, YIPF2, YTHDF3, YWHAG, ZBED6, ZBTB37, ZBTB8B, ZC3H4, ZC3H6, ZCCHC8, ZFAT, ZFX, ZFYVE1, ZIC4, ZNF219, ZNF444, ZNF449, ZNF493, ZNF518A, ZNF524, ZNF532, ZNF629, ZNF703, ZNF740, ZNF777, ZNF787

Column: media-3.xlsx-Table_S7_DEGs_vs_ChIP-seq-Unnamed_13
Genes (1131): ABCD3, ABHD2, ABLIM3, ABR, ABTB2, ACACA, ACADM, ACADSB, ACE, ACOT13, ACOT7, ACSF2, ADAMTS10, ADAMTS3, ADAMTS8, ADCK1, ADCY7, ADGRB1, ADM2, AGAP2, AGMAT, AKTIP, ALDH1A3, ALG5, ALKBH1, ALMS1, ALPK2, ALX4, AMFR, AMMECR1, ANAPC1, ANK1, ANKMY2, ANKRD13D, ANKRD27, ANKRD42, ANKS3, ANTXR1, AOPEP, AP3B1, AP3S1, AQP3, AQR, ARAP1, ARB2A, ARFRP1, ARHGAP17, ARHGAP31, ARHGAP35, ARHGAP6, ARHGDIA, ARHGDIG, ARHGEF16, ARHGEF6, ARID3A, ARL15, ARMC5, ARSB, ASAP2, ASCC3, ASIC1, ASNSD1, ASPNAT, ASTN1, ATG10, ATG2A, ATG3, ATG7, ATOH8, ATP10D, ATP13A2, ATP2A1, ATP5F1A, ATP5IF1, ATP6V0D1, ATR, ATXN7L3B, B3GALT5, B3GAT1, B3GAT3, B4GALNT4, BAD, BAG3, BAHCC1, BAIAP2, BBLN, BBS9, BCAR1, BCKDHB, BCL11B, BCL7C, BCL9L, BDP1, BFAR, BLM, BMP2K, BMPER, BOC, BRD3, BRF1, BTBD6, BTF3, BUB1B, C12orf57, C19orf38, C1QTNF1, C1R, C1S, C1orf122, C1orf159, C2CD4C, C6orf120, C8orf34, CACNB1, CACNG7, CALD1, CALHM2, CAPN1, CAPRIN1, CARD8, CARHSP1, CARMIL2, CARNMT1, CASKIN1, CAV1, CBARP, CBFA2T3, CBFB, CBLN1, CBX4, CCDC102A, CCDC106, CCDC112, CCDC122, CCDC126, CCDC137, CCDC14, CCDC181, CCDC40, CCDC66, CCDC88B, CCND2, CCNL1, CCT4, CD151, CD47, CD70, CD83, CDCA7, CDH4, CDIP1, CDIPT, CDK13, CDKAL1, CDR2L, CDYL, CEBPB, CEBPZ, CENPK, CENPL, CEP128, CEP192, CEP83, CES2, CFAP119, CFAP44, CFAP45, CFAP53, CGGBP1, CHD5, CHKA, CHMP1A, CHMP3, CHN1, CHPF, CHRNA4, CHST15, CHST8, CIP2A, CIRBP, CIT, CKAP2L, CKAP5, CKMT1A, CKMT1B, CLMP, CLN5, CLSPN, CLU, CMTM4, CNEP1R1, CNKSR1, COG5, COL11A2, COL13A1, COL18A1, COL3A1, COL4A2, COL6A1, COL6A2, COL9A3, COMMD2, COP1, COPG2, COQ2, COQ4, CORO1A, CORO2B, COX20, COX7C, CPS1, CPTP, CPVL, CRABP2, CREBBP, CRMP1, CRTAC1, CRYBG3, CSAG1, CSDC2, CSK, CSMD2, CSNK2A2, CSRNP3, CSTF3, CTSH, CTTN, CUEDC1, CUL1, CYB5D2, CYCS, CYP1A1, CYP2E1, DAPK1, DCBLD2, DCHS2, DCP2, DCUN1D3, DDR1, DDX1, DDX46, DEF8, DENND6B, DEPDC1B, DHCR24, DHRS3, DHX16, DHX38, DHX57, DHX9, DIS3L2, DLG5, DLL4, DMRT1, DMTF1, DNA2, DNAJA1, DNAJC5, DNASE1, DOK4, DPH3, DPYSL4, DUS1L, DUSP16, DUSP5, DUSP9, DYNC1LI2, DZIP1, E2F2, EBLN2, ECI1, ECI2, ECT2, EDC4, EED, EEF1A1, EEF1AKMT3, EEF1B2, EHBP1, EHD1, EIF2AK1, EIF4EBP1, EIF4EBP2, ELFN1, ELFN2, ELOB, ELOVL5, ELP1, ELP4, EMC8, EN1, ENKD1, ENO3, EPB41, EPHA2, ERBIN, ERCC6L, ERLIN1, ERRFI1, ESRRA, ETFDH, ETS1, EXOC2, EXOC6B, EXTL2, EYA3, EZH2, FAAP100, FADS3, FAM114A2, FAM13B, FAM167A, FAM171A2, FAM174B, FAM20C, FAM222A, FAM234A, FANCD2, FANCI, FANCL, FARS2, FBLN1, FBRS, FBXL14, FBXL16, FBXL19, FBXO31, FCHO2, FDX1, FDXACB1, FEZ1, FGD1, FGFRL1, FHIP2B, FIRRM, FKBP9, FLI1, FLRT1, FLRT3, FLT3, FMNL1, FOCAD, FOXK2, FOXO6, FOXP4, FURIN, FUT8, FXR2, FXYD5, FZD10, G3BP1, GABRA2, GALK1, GALNT13, GAREM2, GAS2L1, GATA2, GATA4, GBX1, GCNT1, GDF6, GDPD5, GFER, GFPT2, GHDC, GHR, GIT1, GJA1, GLE1, GLI4, GLIS2, GNG4, GNPTG, GOLGA5, GOLPH3L, GORAB, GPD2, GPR19, GPRC5C, GPS1, GPSM2, GPSM3, GPT2, GPX1, GRAMD1B, GRIK3, GRIN2D, GRINA, GRN, GTF3C5, GTPBP8, GTSF1, GYPC, H2BC12, HACL1, HADH, HAP1, HAPLN3, HAT1, HCN2, HDAC3, HDAC7, HES6, HEXD, HGS, HIC2, HILPDA, HK1, HLA-DPA1, HMGCS1, HMGN3, HNRNPA3, HNRNPDL, HOMER1, HOMER2, HOMEZ, HOOK1, HOXB7, HOXC11, HOXC12, HPF1, HPS3, HSD17B4, HSD17B7, HSPA4, HSPB8, HSPG2, ID3, IFI44L, IFIT1, IFITM2, IFITM3, IFT172, IGFBP4, IGHMBP2, IGSF21, IL2RB, IL4R, IL6R, INHBE, INPP5J, INSM1, INSYN1, IPO9, IQANK1, IQGAP3, IRAG1, IRX6, ISG20, ISOC1, ITFG1, ITGA1, ITGA7, ITGB4, ITPRIP, ITPRIPL1, ITPRIPL2, JAGN1, JHY, JUNB, KCNA3, KCNAB2, KCND3, KCNQ2, KCTD11, KCTD13, KCTD17, KCTD5, KGD4, KIAA1143, KIAA1328, KIAA1549, KIAA2013, KIF11, KIF15, KIF21A, KIFC2, KIZ, KLF8, KLHDC4, KLHL21, KLK14, KNDC1, KNTC1, KRT18, KRT8, KXD1, L3MBTL4, LAMB1, LAMB3, LAMC2, LAMTOR1, LASP1, LBX1, LCP1, LDHB, LGALS3BP, LGI2, LHX1, LHX2, LIAT1, LIG1, LIMD2, LINGO1, LIPE, LIPG, LITAF, LIX1L, LLGL2, LMNB1, LMO2, LOX, LOXL1, LPCAT2, LRATD2, LRP10, LRPAP1, LRRC47, LRRC4B, LRRC56, LRRC8B, LRRFIP2, LRWD1, LTBP3, LUC7L2, LYSMD3, LZTFL1, MAFA, MAFG, MAGEA10, MAGEA12, MAGEB2, MAGI3, MAK, MAMLD1, MAN2A1, MAP1A, MAP3K11, MAP3K3, MAP3K4, MAP3K5, MAP7D1, MAPK11, MAPK8IP3, MCAM, MCM6, MCRIP1, MCUR1, MED22, MED27, METRN, METRNL, METTL13, METTL22, MFGE8, MFSD2A, MGAT3, MGAT4B, MGME1, MICALL1, MIDN, MIEF2, MIPOL1, MLLT3, MMP11, MMP13, MMP15, MMP17, MMP2, MMS19, MN1, MOB3C, MOCS2, MORN1, MPDZ, MPHOSPH9, MRPL32, MRPS14, MRPS18A, MRPS25, MSH2, MSH3, MSX1, MT-CYB, MT-ND4, MT1F, MT2A, MTHFSD, MTREX, MTSS2, MUS81, MVP, MYB, MYH11, MYH15, MYLIP, MYLK3, N4BP3, NAA20, NAA50, NAA60, NACC2, NASP, NAT10, NATD1, NBAS, NBL1, NCAPD3, NCAPH, NDC1, NDRG4, NDUFAF5, NEBL, NECTIN1, NEFM, NEK1, NEK3, NEK4, NELFE, NELL2, NEURL1, NEXMIF, NFATC4, NFE2L3, NGFR, NGLY1, NHERF2, NHSL2, NINJ1, NIT2, NKD1, NKIRAS2, NKTR, NKX2-1, NKX2-2, NLGN1, NLRC5, NLRX1, NME6, NNT, NOA1, NOL11, NOL4L, NOP56, NOS2, NOTCH1, NOVA2, NPEPL1, NPHP4, NPTXR, NR1D1, NR2F1, NR4A1, NR6A1, NREP, NRG4, NRXN2, NSUN6, NTN1, NUDT3, NUFIP1, NUP107, NUP205, NUP35, NUP42, NUPR1, NVL, OAF, OBSCN, OGFR, OPA3, ORC2, OSBP, OSGIN1, P3H3, PALM, PAN3, PANX2, PARP9, PASK, PAX2, PBX1, PCCB, PCF11, PCGF2, PCK2, PCNA, PCYT1B, PDCD6IP, PDE3B, PDE9A, PDK2, PDLIM1, PDXDC1, PEX10, PEX14, PGAP6, PGBD1, PGF, PGRMC1, PHACTR3, PHF1, PHLDA2, PHLPP2, PICK1, PIGA, PIGG, PIGM, PIK3R3, PINK1, PITPNM1, PITPNM3, PKIG, PKP4, PLA2G15, PLCD3, PLCL2, PLEKHG5, PLEKHH3, PLEKHO2, PLIN4, PLK4, PLLP, PLXNA2, PMS1, PNPLA2, POFUT2, POGK, POLK, POLR1A, PPA2, PPHLN1, PPIA, PPIP5K2, PPL, PPM1M, PPP1R9B, PPP2R2C, PPP2R5A, PPP2R5C, PPP4R3B, PPWD1, PRDM16, PRDX6, PRKAB2, PRMT9, PROCA1, PROCR, PROSER1, PRP4K, PRR3, PRSS35, PRUNE1, PSIP1, PSKH1, PSMF1, PSRC1, PSTPIP2, PTCD3, PTGS2, PTH1R, PTP4A3, PTPRE, PTTG1IP, PWP2, PWWP2B, PYGL, PYGM, QSOX1, QTRT2, R3HDM1, RAB31, RAB36, RAB3IL1, RABGAP1L, RABL3, RAC3, RAD18, RADX, RAI14, RALGPS1, RANBP6, RAP1GDS1, RAPGEF6, RAPH1, RASGRF2, RASSF7, RAVER2, RBFA, RBFOX3, RBM22, RBM23, RBM38, RBM6, RBMX, RBPMS2, RECK, REEP1, REEP4, REEP6, RELA, RELT, REV1, RFC3, RFNG, RFT1, RGP1, RHBDF1, RHOA, RHOC, RILP, RIMKLB, RIMOC1, RIOX2, RIPOR1, RMP64, RNASEH2B, RNF130, RNF150, RNF40, ROBO3, ROGDI, RP1L1, RPA1, RPE, RPIA, RPL15, RPL24, RPL31, RPL32, RPL37A, RPP25L, RPP40, RPRD2, RPS13, RPS27A, RPS8, RPSA, RRM2, RSU1, RTKN2, RTL5, RTL9, RTN4R, RTTN, RUNX1T1, S100A11, SACK1H, SAMD5, SARDH, SBK1, SCAPER, SCARF2, SCART1, SCN4A, SCN4B, SCYL1, SDC4, SDF4, SDHD, SDSL, SEC24D, SEC31A, SEC61A1, SELENOM, SEMA3F, SEMA4B, SEMA6B, SENP7, SERINC2, SERPINB8, SERPINH1, SESN2, SETD5, SEZ6L2, SF3B1, SF3B6, SFMBT1, SFPQ, SGO2, SGSH, SH2B1, SH3BP1, SH3RF2, SHC2, SHQ1, SHROOM2, SIAH1, SIGIRR, SIRPA, SIRT5, SIRT7, SIVA1, SKIC3, SKP2, SLC10A3, SLC12A4, SLC1A1, SLC1A3, SLC20A1, SLC25A22, SLC25A24, SLC25A45, SLC26A11, SLC26A4, SLC2A4RG, SLC30A10, SLC30A6, SLC35B3, SLC35C1, SLC37A1, SLC39A10, SLC39A13, SLC3A2, SLC40A1, SLC44A1, SLC44A5, SLC66A1, SLC66A2, SLC7A5, SLC7A8, SLC9A1, SLCO6A1, SLF1, SMARCB1, SMARCC1, SMARCD3, SMC4, SMCR8, SMOX, SMYD3, SNAPC2, SORBS3, SORCS1, SOX8, SPAG4, SPATA2L, SPATC1L, SPC24, SPC25, SPG7, SPHK1, SPINDOC, SPNS2, SPOCD1, SPRYD7, SPSB3, SPTAN1, SQSTM1, SRF, SS18L2, SSR3, ST3GAL4, STAG1, STK24, STK32A, STK32C, STPG1, STT3A, STT3B, STUB1, STX3, SYCP2L, SYNJ2, SYNJ2BP, SYP, SYT11, SYT2, SYTL2, TAOK2, TAPBP, TARBP1, TASOR, TBC1D24, TBC1D3L, TBC1D4, TBP, TBX2, TCAIM, TCERG1, TCIRG1, TDP2, TDRD3, TENM1, TENT4B, TEPSIN, TESC, TGFB1I1, THADA, THAP3, THBS4, THOC7, THUMPD2, THUMPD3, TIA1, TIPRL, TK2, TKFC, TLCD5, TLE3, TLE5, TLR3, TMEM131L, TMEM132E, TMEM134, TMEM14B, TMEM14C, TMEM167A, TMEM171, TMEM218, TMEM220, TMEM222, TMEM250, TMEM260, TMEM43, TMEM47, TMEM74B, TMEM8B, TNFRSF1A, TNFRSF25, TNFRSF9, TNFSF9, TNIP2, TNS2, TNXB, TOMM70, TOP2A, TOP2B, TP53, TP53I13, TPRG1L, TRA2A, TRAF3, TRAIP, TRAM1L1, TRERF1, TRIB3, TRIM13, TRIM24, TRIM35, TRIM47, TRIM5, TRIM56, TRIM59, TRIM68, TRNAU1AP, TRNP1, TRNT1, TRPV2, TSEN2, TSKU, TSLIG3A, TSR3, TTC31, TTLL4, TTYH2, TUBA4A, TVP23B, TXNDC11, TXNDC2, UAP1, UBA6, UBAC2, UBASH3B, UBE2L6, UBP1, UNC13B, UNC5B, UNKL, UPF2, UPP1, UQCRC1, USP11, USP14, USP25, USP36, USP43, UTP20, VASN, VAV2, VCAN, VCF2, VKORC1L1, VPS18, VPS37A, VPS45, VPS8, WBP4, WDHD1, WDR17, WDR27, WDR35, WDR41, WDR45, WDR45B, WFS1, WNT3A, WRAP73, XKR8, XPO1, XRCC1, XRCC3, XRCC5, YTHDC2, ZBTB14, ZDHHC14, ZDHHC18, ZDHHC6, ZDHHC7, ZFPM2, ZFYVE16, ZFYVE26, ZKSCAN2, ZMYM1, ZNF251, ZNF263, ZNF319, ZNF322, ZNF337, ZNF391, ZNF500, ZNF512B, ZNF697, ZNF852, ZNG1B, ZNRF1, ZSCAN23, ZSCAN31, ZW10, ZWINT, ZYX
